Paper: PMC11060146
Gene lists read by software from the paper's tables and supplementary files (Rummagene). Names were converted to human gene symbols, whatever the organism studied; row order is not kept.

Column: acc-11-01-10283.nxml-Table_4-Patients
Genes (8): HLA-DQB1, HLA-DPB1, HLA-A, HLA-DPA1, HLA-DQA1, HLA-B, HLA-DRB1, HLA-C
